Source: Rummagene, which extracts columns of genes from supplementary tables. Genes are given as human symbols even where the study used another organism, and not in the table's order.

Genes (12): CHMP3, CHMP6, CHMP7, HPSE, IST1, PDCD6IP, SNF8, TSG101, VPS25, VPS28, VPS36, VTA1
Column: v1.xml-Table_1-Metazoan_Protein_yeast-centric_terminology_this_review

Paper: PMC2988974
